Paper: PMC5082879
Gene lists read by software from the paper's tables and supplementary files (Rummagene). Names were converted to human gene symbols, whatever the organism studied; row order is not kept.

Column: pone.0163353.s011.docx-0-SeedName
Caption: **S1 Table**  The significant subnetworks that differentiate HGSOC from LMP.(DOCX)  Click here for additional data file
Genes (344): TRIO SHCBP1 GPR37 TFAP2B RYR1 VIM CYFIP1 TAF6L DAXX GMNN HBP1 AP2S1 MPHOSPH9 APOF MYO1E REPS1 DUSP16 PYGO1 PTPRU HSF2 TIMELESS PTEN SLC25A6 DLX4 MAPK8IP3 AARS1 AGR2 DTNBP1 MRPL44 RSU1 SSR1 EMILIN3 WDR18 DNMT1 MMP14 CSF2RB CCL4 BANP FLNC CCL18 PRPF31 OASL PRKCA SNX7 BRD4 NSD1 CHRM4 ADCY3 ANKRA2 RFX4 XRCC2 DNAJA2 MAP2 FRAS1 TBC1D5 EIF5A RIMS2 LACTB SLIT3 BTRC NUDT5 DOCK4 DOK1 NQO1 TAF4 ABL2 HSPB2 RPLP2 CSN2 ICAM4 TAB2 SEC24A RPS9 DCLRE1C GTF3A VCL LGTN NEU3 GJA5 OR10J1 CAD PPARD CDC45 IRAK1BP1 DDIT3 EIF2B5 MYBPC2 SYNE1 TLR8 RBM14 RPL36AL MAP2K5 RAI2 GAD1 INPPL1 F3 NEDD4L RAD51 MNDA MAP3K5 USF1 CAMKK2 SP4 FUS CBR1 PSMB5 CDH1 DNAJC3 DSCAM ZNF35 PPP1R12B BATF TGOLN2 CAV1 MEPE BRI3BP AKAP6 HDLBP FTSJ3 SPTAN1 FGF1 PECR PARVA SHOX2 HTR1A DDX54 MAP1LC3A CTSB PEX26 SCN4A EPHB4 MCM4 PANX3 SGCA GIPC2 MBTPS1 COL18A1 GRB2 PKLR MYO1G ZNF426 CD63 POLR2C PPP1R13B EPB41L1 CCT4 H2BC17 ITGB1BP2 CD28 GNAZ INA NOXA1 IRAK1 MARCKS CDH8 CD33 KLHDC2 TSC2 DEFB1 TRIM39 CSF3R SPAG1 EPRS1 EEF2K WSB1 CUL1 ATF6 CCT5 RAB25 ADNP OGG1 CDH10 MAPK8 RPL10L CDC25A MMP13 COX11 TGFB1I1 MAP1LC3B CD36 MAPKAPK3 ECHS1 CHUK HMGA1 CD19 HDAC10 JUN GPR25 DLX2 WFDC2 PES1 TNFRSF1B TREM1 HRC ADCK1 EPPK1 ANGPT2 SERP1 TFAP2A ENTPD5 BTK CDC25B ATRX TRIP10 TNFRSF10B INPP5A APLP1 HCN4 MRPS11 CCNE2 RASGRF1 FLNB MAPK4 SELPLG CSNK1D CCT3 ADAM11 CDKL5 PRKCH LETM1 B4GALT6 TARS1 PTPN22 NELFB SLC27A5 ALCAM ERO1A FGG NOP53 TGFBR3 CPSF2 STMN2 FLT3 WDFY3 PRKX NUFIP1 GRIN2B FYCO1 RWDD1 HOXD8 HTR1F KIAA0408 TEC PRKD2 SOS2 KRT4 LAMP1 RPP38 STRBP RASA1 MTA1 MAP3K10 DAP3 EGF MSI2 HAP1 PLEC SS18 TRPC4 OPRL1 MAPK12 NAGPA STX16 CPS1 OSMR NEDD8 TGM1 HMGCR ARHGEF11 CD72 RPS2 PDHX PANK2 FIBP APBB3 PCBP4 NONO SRPX SYNPO2 GEMIN4 TAF5L GPT KHDRBS1 EVA1C NTS SGCZ SYP CCR1 SMARCAD1 ITM2B SRF CHRD MAP2K6 PANX2 GABRB2 NDUFA9 NCK2 MLH3 PRKAR1A PDE3B DNTT AJUBA PDGFRB ATP6V0C COX17 SCARB2 KCNJ1 ATP6V1C1 CXCR4 ADA PSMD7 EP400 BCAN BCL2L13 MAGED1 DNALI1 PEX13 BLM GUCY2F INPP4A PTPRB F2RL1 CENPA DUSP14 DAG1 NFS1 RANBP2 CDKN2B RNGTT KCND1 NCALD TTBK2 PTPN4 PRKAR2A TRRAP TRPM6 CSF1R EN1 FBXO25 POU4F2 GNG3 RPL24 TFPI2 NAP1L1

Column: pone.0163353.s012.docx-0-Hub_protein
Caption: **S2 Table**  The common significant hub proteins.(DOCX)  Click here for additional data file
Genes (34): NID2 EFNB1 TIAM1 PATJ DCN APEX1 THBS1 WWP2 DDX5 ELK1 RALA SCAMP1 PPP2R5C AKAP9 EEF2 HNRNPDL RPL19 WWOX RPS6KA3 CDT1 SMARCD2 CREBBP DAG1 UPF2 PPID MAP4 XPOT RANBP2 GRIN2D CSRP1 ITGB5 SNRPC MAP1LC3A NCOR1
